Source: Rummagene, which extracts columns of genes from supplementary tables. Genes are given as human symbols even where the study used another organism, and not in the table's order.

Genes (20): CENPH, FARSB, CCNB1, BYSL, SCAMP3, RCC1, CCNF, PPIL1, MRTO4, GPN2, PLK1, SLC25A19, GPATCH3, BIRC5, MRGBP, POLR2G, NUP37, RRP36, LEMD2, XPO5
Column: main.nxml--Gene
Caption: 20 mRNAs with the highest intramodular connectivity (kWithin) in Module 7 are shown in **Table 1**  Top 20 mRNAs with the highest intramodular connectivity in Module 7CCNB1MRTO4PLK1NUP37XPO5CCNFCENPHRCC1SCAMP3GPN2RRP36BIRC5LEMD2FARSBSLC25A19PPIL1MRGBPPOLR2GGPATCH3BYSL

Paper: PMC9402792
